Gene lists read by software from the paper's tables and supplementary files (Rummagene). Names were converted to human gene symbols, whatever the organism studied; row order is not kept.

Genes (14): BRINP2, ACTRT3, SELPLG, KLHDC4, TTC17, NRCAM, CISH, SCAF1, CHMP1A, NLE1, RAX, PEG3, CHPF, AMOTL1
Column: modpathol2016102a.nxml--Gene
Caption: variants observed in genes involved in cellular adhesion, cytokine regulatory elements, and cellular proliferation (**Table 3**)  Somatic mutations identified by whole-exome sequencing in pediatric nodal marginal zone lymphomaAMOTL1SCAF1SELPLGFAM5BKLHDC4RAXPEG3CHPFACTRT3NRCAMCHMP1ACISHTTC17NLE1

Genes (48): STAT3, GATA2, SOCS1, GATA1, CBL, ABL1, TNFRSF14, SRSF2, BCL2, SF3B1, TET2, FLT3, PHF6, PTPN11, JAK2, NPM1, KIT, JAK3, CARD11, DNMT3A, IKZF1, TNFAIP3, U2AF1, NF1, ATM, MPL, NOTCH2, PTEN, IDH1, TP53, CDKN2A, KMT2D, MYD88, FBXW7, PAX5, EZH2, CREBBP, RUNX1, NRAS, IDH2, IL7R, WT1, NOTCH1, SETBP1, KRAS, ASXL1, CEBPA, BRAF
Column: modpathol2016102x1.docx-3-aFL
Caption: Click here for additional data file

Genes (36): FAS, FLNC, TNFAIP3, USH2A, FAT4, E2F1, TRAF3, BRAF, APAF1, FAT1, EZH2, MAP3K14, FBXO11, CARD11, ARHGAP25, TP53, SMYD1, ARID3A, SPEN, CDKN2A, CBFA2T3, H1-3, NOTCH1, SMARCA2, SEMA3A, MYCBP2, MYD88, NOTCH2, AMOTL1, TNFRSF14, KLF2, CREBBP, CXCR4, TRRAP, PML, CUL1
Column: modpathol2016102x1.docx-3-aNMZL
Caption: Click here for additional data file

Paper: PMC5047957
